Paper: PMC5899604
Gene lists read by software from the paper's tables and supplementary files (Rummagene). Names were converted to human gene symbols, whatever the organism studied; row order is not kept.

Column: NIHMS934423-supplement-3.xlsx-GSEA_-_ChEA_TFT-TF_name
Genes (119): TCF21, TFEB, KDM5A, HOXB4, CDKN2AIP, WT1, PRDM16, SCLY, ERG, ETS1, ZNF322, TRIM28, MYCN, TAF7L, E2F7, SOX17, FOXP1, STAT6, MYC, AP1S2, FOXP3, VDR, CCND1, GFI1B, ASXL1, CUX1, TFAP2C, CDX2, FOXA2, ZFP42, STAT3, GATA2, PBX1, ASH2L, FOXO3, HOXC9, PADI4, NR1I2, SMAD3, STAT4, XRN2, KLF4, IKZF1, PHF8, SMAD2, EOMES, NUCKS1, HIF1A, SPI1, CHD7, TAL1, E2F4, CREM, MYB, ELF1, IRF8, DMRT1, CHD1, ESR2, ZNF281, ELF5, SREBF2, DCP1A, ZNF263, KLF1, DACH1, ZFX, ESRRB, TTF2, ELK1, HSF1, TBX5, KDM5B, MYBL1, MYBL2, RUNX1, HCFC1, SRF, EP300, E2F1, TCF3, FLI1, ATF3, THAP11, SMAD1, CLOCK, NFIB, ETS2, TFCP2L1, MEIS1, STAT5A, TFAP2A, PDX1, TCF7L2, KDM6A, DNAJC2, PRDM5, STAT1, BCL3, CREB1, THRA, SOX11, NR1H3, SREBF1, GATA1, NR0B1, DLX4, FOXP2, SALL4, SOX9, MECOM, ZNF217, LMO2, CNOT3, FOXM1, TCF7, LYL1, YY1, GATA4
